Paper: PMC5793789
Gene lists read by software from the paper's tables and supplementary files (Rummagene). Names were converted to human gene symbols, whatever the organism studied; row order is not kept.

Column: supp_gr.206938.116_Supplemental_Tables.xlsx-tableS5_proteinCodingDels-Related_Symbol
Caption: Revised Supplemental Material
Genes (109): ACSF2, ADAMTSL2, ADAMTSL3, AIFM1, ALKBH1, APCS, APOL4, ARHGAP44, ARHGEF28, ART5, ASTL, ATP2C1, B2M, C3, CCR1, CD209, CDK13, CEL, CFH, CLEC4C, COL14A1, COL23A1, COL7A1, CRP, DDIAS, DENND3, DLK2, DOK7, EPB41L2, EPM2AIP1, FBLN1, FCER1A, FHIP1B, FNIP1, FUT9, G2E3, GAPDH, GIMAP4, GIMAP7, GIMAP8, GPX7, GRIK5, GTF2IRD2B, GTPBP1, HLA-B, HLA-DPA1, HTR3A, IFI27, IL4R, INHA, ITGAM, KIF21A, KLK13, KSR1, L1CAM, LGALS1, LRIG3, MAG, MR1, MRC1, MUC19, MUC5AC, MXRA5, MYH1, MYO1C, NFATC3, NLRC3, NLRC5, NLRP3, OR10C1, OR13C4, OR2G6, OR51E1, OR52D1, OR7C1, ORC1, PDIA4, PSMC6, PTPN22, RNF39, RYK, SCTR, SEMA5A, SERPINB1, SESN2, SLAMF6, SLC16A5, SLC47A1, SPAST, SRMS, ST3GAL1, ST8SIA6, STK11IP, TAS1R1, THRA, TNFRSF11B, TNS1, TRIM21, TRIM39, TRPM4, TTC28, TTPA, URGCP, USP22, VWA5A, XRCC1, ZAN, ZMYM1, ZZEF1

Column: supp_gr.206938.116_Supplemental_Tables.xlsx-tableS6_proteinCodingDups-Related_Symbol
Caption: Revised Supplemental Material
Genes (45): A2ML1, APOL3, APOL4, C19orf12, C19orf44, CD209, CDKN2C, CLEC4C, CLEC4E, COL14A1, CYP2W1, DNASE2, EPS8L2, EXT1, FADS2, GBGT1, GPX7, GTF2IRD2B, GTPBP4, HSPB9, IFI27, ITGAM, KRIT1, LCT, LSM14B, MR1, MUC5AC, MYH1, NOP16, NXPE3, OR7C1, PSMC6, RYK, SESN2, SLC16A5, SPIRE1, SSTR5, ST3GAL1, TAS1R1, TPCN2, TRIM39, TRIM67, VWA5A, ZAN, ZMYM1
